Paper: PMC5726716
Source: Rummagene, which extracts columns of genes from supplementary tables. Genes are given as human symbols even where the study used another organism, and not in the table's order.

Column: pone.0189160.s001.docx-2-Unnamed_0
Caption: and ‘diabetes mellitus' AND ‘self-care'. Full details of the search strategy are provided in **S1 File**  Search strategy.(DOCX)  Click here for additional data file
Genes (15): PSMD1, RPS13, RPS15, RPS16, RPS17, RPS18, RPS19, RPS20, RPS21, RPS23, RPS24, RPS25, RPS26, RPS27, RPS5
